Paper: PMC5876120
Source: Rummagene, which extracts columns of genes from supplementary tables. Genes are given as human symbols even where the study used another organism, and not in the table's order.

Column: v1.xml-Table_1-Case; v1.xml-Table_2-Unnamed_0
Genes (5): C2 C3 C4A C5 C6
